Paper: PMC11658107
Source: Rummagene, which extracts columns of genes from supplementary tables. Genes are given as human symbols even where the study used another organism, and not in the table's order.

Column: 12917_2024_Article_4428.nxml-Table_6-Protein_coding_genes_within_300_Kb
Genes (10): ADAMTS2, CEMIP, FGFR2, HAPSTR1, LAP3, LCORL, MALRD1, PSKH1, STKLD1, UPF3A

Column: 12917_2024_Article_4428.nxml-Table_7-Protein_coding_genes_within_300_Kb
Genes (11): DIAPH3, LCORL, LRMDA, MECOM, ROBO2, SH3YL1, SLC35H1, SYK, TENT5A, TMPRSS2, UST

Column: 12917_2024_4428_MOESM1_ESM.xlsx-Reported_Candidate_Genes-CANDIDATE_GENES
Genes (331): AARS1, ABCC9, ABCG4, ABHD11, ABI2, ACACA, ACADVL, ACSL1, ACSL6, ACTR2, ADAMTS14, ADAMTS2, ADAMTS6, ADARB2, ADCY5, ADCY8, ADGRB3, ADRM1, AFF3, AHCYL2, AHI1, AK2, ALMS1, ALOX12, ALOX12B, ALOXE3, ALPK1, AMZ1, ANK2, ANKRD44, APAF1, APBA1, APIP, APOBR, APOL6, ARAP2, ASAP1, ASTN1, ATP1B2, ATP6V1F, AUTS2, B3GALT6, BBS12, BBS9, BCL7B, BDNF, BEGAIN, BMPR1A, BMPR1B, BRAT1, CA8, CACNA2D3, CADM2, CADPS2, CALU, CAPN1, CAST, CBL, CCDC102B, CCDC136, CCDC179, CCDC88C, CCND1, CCSER1, CD53, CDH18, CDH6, CDK6, CEMIP, CFAP299, CHEK2, CHRNB1, CLDN11, CLDN20, CMTM8, COG4, COL13A1, COL4A6, COX10, CPTP, CROT, CTC1, CTNNBL1, CXXC5, CYP27A1, CYSTM1, DAAM1, DCAF16, DDX19A, DIAPH3, DLGAP2, DLK1, DNAH14, DNTT, DPAGT1, DVL2, ECHS1, EDIL3, EFCAB10, EFHB, EIF3B, EIF4A1, ELMO1, ELOVL2, ELOVL6, EPB41L4A, ERBB4, ESRRG, EYA2, FABP3, FADS2, FAM184B, FARP2, FASN, FBXL4, FCSK, FGF11, FGFR2, FHIT, FOXN3, FRYL, FTO, FYB1, GALNT17, GHR, GIGYF2, GLIS3, GPATCH1, GPC6, GPHB5, GPRC6A, GRIFIN, GRM1, GRM7, GUCY2D, GYS1, HAPSTR1, HDAC2, HES7, HILPDA, HINFP, HK1, HS2ST1, HS3ST3A1, HS3ST3B1, IQCE, ISCA1, ISYNA1, JADE2, KANK1, KCNA2, KCNA3, KCNAB1, KCNH5, KCNJ13, KCNN2, KIF26B, KIFBP, KIT, KITLG, LAP3, LARP6, LCA5, LCAT, LCORL, LDB3, LFNG, LHX3, LHX4, LRMDA, MACF1, MACROD2, MAGI3, MALRD1, MAP3K5, MARK3, MB, MBD5, MCAM, MCTP1, MECOM, MEF2A, MEF2B, MEPE, METTL15, MICAL2, MLXIPL, MMRN1, MMRN2, MRPS25, MSL1, MSTN, MYB, MYH10, MYH15, MYO1H, NAALADL2, NAV2, NCAPG, NCKAP5, NETO1, NFKBIZ, NHERF4, NHLRC1, NIFK, NIP7, NLRX1, NODAL, NOX3, NPFFR2, NRG2, NRXN3, NTM, NTN1, NTN4, NTRK2, OPALIN, OTOA, PACRGL, PAOX, PEX7, PHACTR4, PHF12, PI4K2B, PIK3C2G, PIK3R5, PLAG1, PLCB1, PLCD4, PLEKHM3, PLXDC2, PNPLA3, POLR2A, PP2D1, PPARGC1A, PPP1R3A, PPP3CA, PRF1, PRKAA2, PRKDC, PROCA1, PRR32, PRSS12, PSD2, PSKH1, PSMA8, PTPRD, PTPRG, PTPRM, RAB33B, RAB6B, RAP1GDS1, RBM28, RGS5, RINT1, RNF144A, ROBO2, RPL26, RPL7, RPTOR, RRP15, S100A3, SAMD11, SELENOF, SF3B3, SGIP1, SGK2, SH3BGRL2, SH3YL1, SHISA9, SIPA1L2, SLC16A13, SLC2A4, SLC35H1, SLC41A2, SMAD3, SMAD6, SMARCE1, SMC2, SMIM13, SNAP91, SNX24, SPRED2, SPRR4, ST3GAL2, STING1, STKLD1, STRBP, STX8, SYK, SYN3, SYNE2, SYNRG, SYT1, TAB2, TBC1D1, TBC1D2, TBC1D22A, TBCK, TBL2, TDRD3, TENT5A, TFB1M, TLL2, TMEM107, TMEM120A, TMOD3, TMPRSS2, TNFSF12, TNK1, TP53, TRAM1L1, TRHDE, TSN, TTLL11, TTYH3, TUSC3, UBR2, UMAD1, UNC5C, UPF3A, USP54, UST, VANGL1, WAPL, WARS1, ZBTB20, ZMIZ1, ZMYND8, ZNF516, ZNF521
